Paper: PMC6435524
Source: Rummagene, which extracts columns of genes from supplementary tables. Genes are given as human symbols even where the study used another organism, and not in the table's order.

Column: Table_1.DOCX-0-Official_symbol
Caption: medium of CQ-treated cells, as compared to untreated control (Figures 3A,B, Supplementary Figure 6A, **Supplementary Table 1**)  Click here for additional data file
Genes (54): ADAMTS1 ANG ANGPT1 ANGPT2 AREG ARTN CCL2 CCL3 COL18A1 CSF2 CXCL16 CXCL8 DPP4 EDN1 EGF ENG F3 FGF1 FGF2 FGF4 FGF7 GDNF HBEGF HGF IGFBP1 IGFBP2 IGFBP3 IL1B INHBA LEP MMP8 MMP9 NRG1 PDGFA PF4 PGF PLAU PLG PRL PROK1 PSPN PTX3 SERPINB5 SERPINE1 SERPINF1 TGFB1 THBS1 THBS2 TIMP1 TIMP4 TYMP VASH1 VEGFA VEGFC
